Paper: PMC4122665
Source: Rummagene, which extracts columns of genes from supplementary tables. Genes are given as human symbols even where the study used another organism, and not in the table's order.

Column: v1.xml-Table_1-Unnamed_0
Genes (14): IL13, S100A7, S100A8, CXCL1, S100A12, IL22, MRC1, CCL17, CCL18, KRT16, IL9, CXCL10, S100A9, MMP12
